Gene lists read by software from the paper's tables and supplementary files (Rummagene). Names were converted to human gene symbols, whatever the organism studied; row order is not kept.

Genes (6): ABLIM3 PAK1 PAK6 ROBO2 ROCK2 UNC5C
Column: v1.xml-Table_3-Gene

Paper: PMC5658782
